Gene lists read by software from the paper's tables and supplementary files (Rummagene). Names were converted to human gene symbols, whatever the organism studied; row order is not kept.

Genes (23): ADM ADM2 ANGPT1 AQP1 ATP8A2 AVP CNP EGF FUT1 IFNA1 IL10 IL18 IL1B IRF6 KNG1 MASP2 MBTPS1 NPPA NPPB PCLAF TAC3 TFF2 TNF
Column: 12016_2021_Article_8851.nxml--Acronym

Paper: PMC7962090
